Paper: PMC4599267
Source: Rummagene, which extracts columns of genes from supplementary tables. Genes are given as human symbols even where the study used another organism, and not in the table's order.

Column: oncotarget-06-16239.nxml--Gene_Symbol
Caption: overexpression in A549 cells were revealed by cDNA microarray. Genes upregulated or downregulated by **2**  List of ING5-downregulated genes by cDNA microarray analysis and qRT-PCR validationDEFB1CDH11TM4SF4CEACAM6GPC6BMP2MUC1FAM40BFN1AGTIL6SNAI2
Genes (12): AGT, BMP2, CDH11, CEACAM6, DEFB1, FN1, GPC6, IL6, MUC1, SNAI2, STRIP2, TM4SF4
